Source: Rummagene, which extracts columns of genes from supplementary tables. Genes are given as human symbols even where the study used another organism, and not in the table's order.

Genes (635): ABCA1, ABHD17A, ABL1, ABR, ABRAXAS2, ACACB, ACE2, ACIN1, ACP5, ACSL1, ACTN2, ADAM15, ADAMTS3, ADIG, ADIPOQ, ADORA2A, ADRA1A, AGPAT3, AGT, AGTR2, AIPL1, AK5, AKT2, ALDOA, ALOX15, ALOXE3, ANKRD17, ANKRD26, ANXA2, AOPEP, AP2A2, AP3S1, APC, APOA1, APOBEC1, ARG1, ARHGAP4, ARHGDIG, ARHGEF6, ARID1A, ARRB1, ARTN, ASPM, ATAD1, ATG3, ATP2C1, ATP6V0A2, ATP6V1C2, ATP8A2, AURKB, AUTS2, AXL, BAG2, BCAS3, BCDIN3D, BCKDHA, BCL6, BFAR, BLM, BLOC1S5, BRD4, BRI3, BTK, C2CD2L, C2CD3, CACNA1D, CACNA1H, CACNA2D3, CACNB3, CALR, CANX, CASP1, CAV1, CAV3, CBARP, CBFB, CCDC66, CCL11, CCL21, CCL3, CCN1, CCN3, CCNY, CCR7, CCT5, CD19, CD1A, CD1E, CD4, CD40, CD5, CD74, CD9, CDC26, CDC42SE2, CDC6, CDHR5, CDK5R1, CDK5RAP2, CDT1, CEP120, CEP57, CEP97, CHCHD2, CHD7, CIDEB, CKS1B, CLDN18, CLEC14A, CLTA, CMTM2, CNNM4, CNOT8, COQ9, COX7C, CPTP, CRADD, CRBN, CREB3L1, CRHR1, CRNKL1, CRYM, CSF2RB, CSF3, CSRP3, CTCFL, CTDSP1, CTNNB1, CTSE, CTSS, CTSZ, CX3CL1, CYBA, CYP11A1, CYP19A1, CYP27C1, DAB2, DCANP1, DENND1B, DHX36, DKK1, DLG1, DLX2, DNAH8, DNASE1L1, DNMT3B, DPM1, DPYD, DRD5, DSG4, DSN1, DUSP1, DUSP5, DUSP9, DYNC1LI1, ECM1, ECT2, EDN1, EEF2KMT, EFNA3, EIF6, ELANE, ENY2, EPHA10, EPHA2, EPHA5, EPHB1, ERC1, ERCC1, ERGIC2, ERLEC1, ESR2, ETFB, ETS2, ETV2, F3, FABP5, FAF2, FAP, FBXO5, FCER1A, FCF1, FFAR3, FGF13, FGF20, FGF7, FKBPL, FLG2, FLT3LG, FOSB, FOXJ1, FZD9, GABRA3, GABRG1, GAL3ST1, GALR2, GATA2, GATA3, GATA6, GBP1, GCH1, GDF1, GFAP, GFI1, GFRAL, GHR, GHSR, GIGYF2, GLI3, GLYCTK, GMFG, GNAQ, GOSR1, GP9, GPAM, GPER1, GPKOW, GPR20, GRIA1, GRIA3, GRID2IP, GRK5, GRM5, GRN, GSTA5, GSTP1, H3C4, H4C12, H4C2, HACD1, HAND1, HAO1, HBB, HDAC1, HDAC2, HES1, HK2, HLA-DQB1, HMGCR, HMGN5, HMMR, HMOX2, HNRNPL, HOOK1, HOXA7, HOXB8, HPGDS, HRH1, HSPB8, HSPBP1, HTR2C, HTR7, HUS1, ICOS, ID3, IDE, IDH2, IDO1, IFIH1, IFNA1, IFNA21, IFNG, IFT81, IGF1R, IGSF22, IHH, IL12A, IL12RB1, IL15, IL18, IL1B, IL1R1, IL2, IL23A, IL34, IL37, IL6ST, IMP4, IMPACT, INPP5K, INTU, IPPK, IQGAP1, IRF7, ITCH, ITGA7, ITGB3, ITGB4, ITPKA, ITPR1, JAG1, JAK2, JUN, KCNA10, KCNAB2, KCND2, KCNE2, KCNH2, KCNH8, KCNJ15, KCTD6, KDM3A, KDM8, KHK, KIF25, KL, KLHL24, KLHL40, KLHL42, KLK12, KLKB1, KMT2A, KRT17, KRTAP10-9, KRTAP9-3, LAX1, LCN2, LDLRAD4, LEMD2, LEP, LEPR, LGI4, LIG3, LIN28A, LIPG, LMAN1, LOXL2, LPA, LPO, LRP1, LRRC8C, LRRK2, LRRTM1, LTF, LZTS2, MACROH2A1, MAGI2, MAP2K1, MAP4K4, MAPK1, MAPK11, MAPK15, MDM2, MEOX2, MET, METTL14, METTL16, MKI67, MLLT3, MMP8, MMRN2, MMS19, MNDA, MPEG1, MPP7, MRAS, MRPS18B, MTCL1, MTOR, MTR, MTRFR, MUC17, MUC20, MUC21, MVB12A, MYH6, MYO1G, MYOG, NANOGP8, NCK1, NCKAP5, NCOA6, NDP, NEDD9, NEFL, NEURL1, NFIB, NGEF, NHERF1, NHLH2, NKX2-1, NLGN4X, NME2, NMI, NOG, NOX4, NPAS2, NPPB, NPR2, NR0B1, NR2E1, NR6A1, NRP1, NSD3, NSMCE3, NT5E, NTRK1, NUCB1, NUP160, OASL, OBSL1, OR13C9, OR4C12, OR51B5, OR52B4, OR5AR1, OR8B8, ORC1, OXT, P2RX4, P2RX7, P2RY2, P2RY8, PAK1, PANK3, PARD6G, PAX6, PCK1, PDE6A, PDGFRA, PDK4, PEA15, PENK, PF4, PHLDB1, PHLDB2, PHOSPHO2, PI3, PICK1, PIGQ, PIK3CG, PILRB, PIP5K1C, PKD1, PLAUR, PLEKHG5, PLPP5, PLPPR3, PLXNA2, POFUT1, PPARD, PPARG, PPARGC1A, PPM1B, PPM1K, PPP1CA, PRDM16, PRKAB1, PRKAB2, PRKACA, PRKACB, PRKN, PRKX, PRNP, PROM1, PROX1, PSEN1, PSMA6, PSMB4, PSMB6, PSMC4, PSMD10, PSMD5, PSME1, PSME4, PTAFR, PTGER4, PTGIR, PTK2B, PTPN2, PTPRN, PTTG1IP, RAB21, RAB23, RAD21, RARA, RARS2, RDX, RET, RFC2, RFX3, RHOJ, RIF1, RIGI, RIPPLY1, RNF112, RNF34, RORC, RPL37A, RPS14, RPS3, RPS5, RRAS, RTN4, RYR1, S100A12, S100A7, S1PR4, SALL1, SARNP, SCN1B, SEMA4C, SEMA7A, SERPINB3, SERPINE1, SERPINF1, SERPINH1, SET, SETD4, SFN, SFPQ, SHC2, SHLD1, SHTN1, SIAH1, SIK1, SIM1, SIN3A, SIRT2, SKIL, SKP2, SLC13A4, SLC16A1, SLC17A6, SLC24A1, SLC2A1, SLC30A8, SLC41A1, SLC7A2, SLC9A1, SMAD7, SMCR8, SMG6, SMG7, SNAI2, SNCA, SNX5, SOCS1, SOD2, SOX10, SOX4, SP3, SPINK1, SREBF2, SRSF6, SRSF9, STAT1, STIM2, STMN1, STOX1, SUFU, SULT1A3, SUN1, SUPT6H, SWAP70, SYT11, SYT12, SYT7, SZT2, TAF10, TAL1, TBC1D20, TBX5, TCF21, TCF7L2, TESC, TFAP2B, TGFB1, TGFB3, TGFBR2, TGFBR3, THY1, TIFAB, TIGAR, TLR9, TLX2, TM9SF4, TMEM38A, TMEM80, TMEM97, TMSB10, TNFRSF1A, TNFSF11, TNFSF12, TNIK, TNK1, TNKS, TP53, TP73, TRAF2, TRIM21, TRIM32, TRIM58, TRIP12, TRMT61B, TRPV2, TSKU, TSLP, TSPAN6, TTC7A, TULP3, UBC, UBE2B, UBE2G2, UBR4, UFD1, UGGT2, ULK1, UPRT, USP37, USP46, VCP, VEGFC, VHL, VIP, VMA12, VPS33A, VWC2, WAPL, WAS, WDR1, WNT10B, WNT3A, WNT5A, WSB2, YES1, ZBTB7A, ZBTB7B, ZC3H12A, ZFP36, ZNF205, ZNF540, ZNF580, ZNHIT6, ZP3
Column: bt-30-1-98-supple2.xlsx-GO_BP-Unnamed_205

Genes (638): ABCB11, ABCF3, ACADM, ACE, ACKR4, ACSL3, ADAMTS2, ADGRB3, ADIPOQ, ADRA1A, ADRB1, AFG1L, AGPAT4, AGRN, AGXT, AKR1B1, ALDH1A2, ANK2, ANKRD53, ANOS1, ANXA3, APAF1, APOBEC3D, APOD, APOE, APPL1, AQP1, ARG1, ARG2, ARHGAP5, ARHGEF10, ARHGEF2, ARL2, ARV1, AS3MT, ASCL2, ASPM, ATAD5, ATF3, ATG10, ATG16L1, ATP11B, AXIN1, BCAN, BCKDHB, BCL2, BCL6, BECN1, BIN2, BMPR1A, BOD1L2, BORA, BRCA1, BTG1, CA9, CACHD1, CACNA1E, CADPS2, CALCR, CALHM1, CALR, CAMK1, CASP3, CAV2, CAV3, CCDC13, CCDC22, CCL13, CCL2, CCL24, CCNJL, CCNY, CCP110, CCPG1, CD1B, CD27, CD36, CD46, CD6, CD81, CDC20, CDC42, CDH26, CDON, CEACAM1, CEMIP, CEP68, CHCHD10, CHD5, CHST10, CHTOP, CLDN1, CLDN5, CLEC4E, CLEC5A, CLN6, CLTA, CLTB, CNOT6L, COQ10A, COX8A, CPAMD8, CPSF4, CRB1, CRK, CRY2, CRYAA, CRYAB, CRYZ, CSDC2, CSF3, CSF3R, CSGALNACT1, CTDSPL2, CTNNB1, CTNND1, CTSH, CTSW, CTTNBP2, CUX1, CX3CL1, CXCR5, CYB5R4, CYBB, CYLC1, CYP11B1, CYRIB, DACT1, DAND5, DAP, DAPK3, DAZ4, DCUN1D3, DDO, DDX25, DDX54, DEFB104B, DGAT1, DGAT2, DLG2, DLX3, DNAAF4, DNASE1L2, DPF1, DPM1, DPM2, DRAXIN, DRD3, DSCAM, DSPP, DSTYK, DUOXA2, DUSP18, DUSP2, DUSP6, DVL1, DYNC1H1, DYSF, E2F7, ECH1, EDN1, EDNRB, EFNA4, EIF2AK3, EIF4G1, ELK1, ELOVL5, EMC6, ENPP1, EPDR1, EPHA6, EPHA7, EPHB2, ERCC2, ESR1, ESRRA, ETFDH, ETV1, ETV2, F3, F7, FABP6, FAM120B, FAP, FBN1, FBXL15, FBXO45, FBXO7, FEZF2, FFAR2, FGF13, FGF8, FGFR1, FGG, FLT1, FLT4, FMN1, FMR1, FN1, FOXA1, FOXA2, FOXE1, FOXL2, FOXP1, FSHR, FTO, FYN, FZD5, G0S2, GAB2, GABRA4, GABRG2, GALNT8, GALR2, GAMT, GBF1, GBX2, GCA, GCH1, GCK, GCNT7, GDF2, GFI1, GJB2, GLI1, GLP1R, GNB1, GNRH1, GPC3, GPR32, GPR4, GREM1, GRIA2, GRIA4, GRIK5, GRK6, GRP, H3C3, H4C11, H4C5, HAS2, HDAC2, HDAC4, HEYL, HGF, HK3, HLA-DQB2, HNRNPU, HORMAD2, HOXA5, HOXA9, HOXC4, HPRT1, HRAS, HRC, HSF4, HTR1A, HTRA2, ICA1, ICAM1, ID2, IDI1, IFNA2, IFNB1, IFNK, IGF1, IGF2, IL16, IL17RA, IL1RN, IL20, IL2RA, IL36A, ILK, INAVA, INHBB, INPP5D, INS, IRF2BP2, IRGM, ISL2, ITFG2, ITGB2, ITPR1, ITPR2, JAG1, JAK3, KARS1, KAT2A, KCNB1, KCND3, KCNIP3, KCNJ1, KCNJ16, KCNV2, KIF22, KIF4B, KLF4, KLHL20, KMO, KMT2C, KMT5B, KRTAP10-1, KRTAP5-1, KRTAP5-5, KRTAP9-8, LAMA2, LAMTOR1, LAT, LDB1, LDLR, LFNG, LGALS1, LIF, LIG4, LIME1, LIMS1, LMNA, LPAR1, LPAR4, LRAT, LRP1, LRP5, LRP8, LSM14A, LTA, LYN, MAGEF1, MAMSTR, MAP2K2, MAP2K4, MAP3K8, MAPK10, MAPK14, MAPK3, MAPK8IP1, MAPKAPK2, MARK2, MATN4, MC1R, MCOLN2, MCPH1, MEFV, METTL21C, METTL3, MEX3B, MFHAS1, MICAL2, MIF, MISO1, MLH1, MMP1, MMP12, MMP9, MRPL42, MS4A2, MTA1, MTF2, MTRR, MUC1, MUC20, MYCBP2, MYH7, NCKAP1L, NCOA7, NDRG4, NDUFS6, NEUROD2, NF2, NGFR, NID1, NKAP, NKX2-2, NKX3-1, NLGN1, NLRC5, NOG, NOL6, NOX1, NPPA, NPR1, NR1H4, NR4A3, NRARP, NRP1, NSMF, NSUN4, NTHL1, NTRK2, NUMA1, NUP107, NUP214, OAZ3, OBSL1, OCRL, OR10AG1, OR13D1, OR52I2, OR8B12, OR8G1, OSTF1, OVOL1, OXT, OXTR, P2RX7, P2RY4, PAK1, PAK3, PAN2, PARD6B, PARP1, PAWR, PCK2, PDE4B, PDGFRB, PEAR1, PFDN5, PFN1, PGAP1, PHOX2B, PIAS4, PITX3, PKD2, PKHD1, PLA2G1B, PLA2G2D, PLAGL2, PLCG2, PLPPR5, PLXNA3, PLXNB1, PNPT1, POLE3, POLR3H, PPCS, PPP1CB, PPP1R15A, PPP2R3C, PPP4R4, PRDM14, PRKAB2, PRKACA, PRKACB, PRKACG, PRKCSH, PSAP, PSEN1, PSMA7, PSMB5, PSMB7, PSMC4, PSMD7, PSMD9, PSME2, PSMF1, PTCH1, PTGS2, PTH, PTN, PTPN2, PTPN6, PTPRN2, PUM2, RAB33B, RAD51C, RAE1, RALGAPB, RARG, RBM24, RBPJ, RECQL5, RFC3, RFLNB, RGCC, RGN, RHOC, RHOD, RICTOR, RIMS1, RIOK2, ROCK2, ROR2, RPE65, RPGR, RPL38, RPS15, RPS6, RSAD2, RTN4, RTN4RL1, RYR2, S100A8, S1PR1, SAA1, SAMD5, SART3, SATB1, SCARB1, SCG5, SCMH1, SCN2B, SCN3B, SCRIB, SDK1, SEC13, SEC22B, SEMA7A, SEPSECS, SERGEF, SERPINA4, SERPINE1, SETMAR, SFRP1, SFRP2, SFTPD, SGPL1, SGSM1, SH3YL1, SIX1, SKA1, SLC17A7, SLC18A1, SLC26A8, SLC27A1, SLC2A4, SLC31A1, SLC5A3, SLC7A14, SLC7A4, SLIT2, SLMAP, SMG7, SMO, SMPD3, SNAI1, SNAPIN, SOCS1, SOD3, SOX11, SPHK1, SPINK2, SPTBN1, SPTBN5, SPTLC2, SRF, SRI, SRSF9, SSH1, STAT3, STING1, STK3, STRA6, SULT1B1, SUPV3L1, SWAP70, SYT17, TAF11, TAOK2, TBC1D1, TBC1D7, TBC1D8B, TBX1, TCF7L2, TCTA, TEKT5, TEX15, TFAP2B, TFAP2C, TGFB2, TGFBI, TGFBR1, TH, THRB, TICAM1, TIGAR, TIMELESS, TMBIM6, TMC8, TMEM259, TMEM67, TNFAIP3, TNFRSF1B, TNFSF10, TNFSF14, TNFSF18, TNR, TOGARAM1, TOR1AIP2, TPCN2, TPR, TRADD, TRAF6, TREM2, TRIM25, TRIM29, TRIM32, TRIM35, TRIM71, TRIT1, TRMT10C, TRPV4, TWIST1, UBE2I, UBE2J2, UBR2, UFL1, UNC13A, UNC13D, UPF1, USP12, USP14, USP51, USP7, UTP20, VAMP3, VEGFB, VIP, VMP1, VPS16, VPS54, VWCE, WAC, WIPF1, WNT4, WNT5A, WT1, XPA, XRCC2, YWHAE, ZBTB7A, ZC3H12A, ZFAND6, ZFYVE26, ZIC1, ZNF106, ZNF385A, ZNHIT3, ZSWIM8
Column: bt-30-1-98-supple2.xlsx-GO_BP-Unnamed_206

Genes (635): AAAS, ABCA3, ABCB5, ABCB7, ABCD1, ABCD3, ABL1, ACACA, ACAT2, ACOX1, ACSL4, ACTN3, ACVR1C, ACVR2B, ADGRB3, ADRA2A, AGT, AGTR1, AJUBA, ALOX12, ANG, ANGPT4, ANK3, ANKLE2, ANKRD1, ANKRD23, AOAH, APOA2, APOE, APPL2, AQP8, AQP9, ARF1, ARG1, ARHGAP35, ARHGAP6, ARHGEF7, ARRB2, ARRDC4, ATAD5, ATP11C, ATP8A2, ATXN3, AURKAIP1, BAG6, BANK1, BARD1, BAX, BICD1, BLOC1S5, BMAL1, BMP2, BMP5, BMPR2, BORCS5, C15orf62, C1QTNF12, C2CD5, C5, C5AR2, CACNA1D, CACNB3, CALR, CAPN2, CAPZA3, CARD8, CASK, CBARP, CCDC66, CCL14, CCL21, CCL3, CCL5, CD109, CD1C, CD28, CD36, CD40LG, CD83, CDC25C, CDC40, CDK1, CDK5R1, CENPX, CFAP157, CHD7, CHMP6, CITED1, CKAP2, CKAP5, CKS2, CLASP2, CLDN17, CLDN18, CLEC3B, CLOCK, CLTB, CLTC, CNST, CNTNAP2, COL14A1, COX10, CPEB1, CRKL, CRLF1, CRY1, CRYAB, CSH1, CSK, CSPG4, CST4, CTBP1, CTSK, CTSZ, CXCL10, CYB5R2, CYB5R3, CYLC2, CYLD, CYP11B2, CYP26B1, DAXX, DBH, DCAKD, DCT, DDA1, DDR2, DDRGK1, DDX1, DDX21, DEFB104A, DHRS3, DLG3, DLL1, DLX5, DNAAF4, DNAJA3, DNASE1L3, DPM2, DR1, DRAXIN, DSG1, DUSP1, DUSP21, DUSP3, DUSP7, DVL2, E2F8, ECH1, ECHS1, EDN1, EDN3, EDNRB, EEF1E1, EFNA1, EFNA5, EHD3, EID1, EIF2B4, EIF5A, EMP2, ENPP2, EP300, EPC2, EPHA2, EPHA8, ESRRB, ETV2, EXOSC7, EXT2, EYA4, F10, F7, FABP7, FADD, FBXL13, FCER1G, FCHSD2, FGD2, FGD5, FGF18, FGF9, FGFBP3, FGFR1, FGR, FIGNL2, FOXC1, FOXO3, FOXP3, FSCN1, FZD4, FZR1, GABRG3, GAK, GATA4, GBGT1, GBP1, GCLC, GDI2, GIP, GLI1, GLI3, GNAS, GNRHR, GOSR2, GPC4, GPR143, GPR158, GPR55, GPS2, GPX1, GRB10, GREM1, GRIA1, GRIA3, GRIK2, GRIN1, GRPR, H3C6, H4C13, H4C3, HAND2, HAVCR2, HCAR2, HDDC2, HEYL, HGF, HIPK1, HLA-DRA, HMGCR, HNF4A, HNMT, HNRNPU, HOXA11, HOXC9, HRAS, HRG, HRH2, HSD17B4, HSPA1A, HTR3C, HTRA2, HYAL2, HYCC1, ICOSLG, ID2, IFNA4, IFT122, IGFBP3, IGSF5, IHH, IL15, IL17B, IL1B, IL31RA, IL36RN, IL4, IL6, ILK, ILRUN, ING4, INHA, INPP4B, INPP5F, IRAK1, IRF7, IST1, ITGA3, ITPKA, ITPR3, JAGN1, JAM3, KAT2A, KCNC1, KCNE1, KCNJ2, KCNMA1, KCTD13, KDM1A, KDM4A, KGD4, KIF13A, KIF24, KIT, KLHL9, KPNB1, KRAS, KRTAP10-11, KRTAP17-1, KRTAP5-2, KRTAP5-3, KSR1, LACRT, LAMA3, LAMA5, LATS2, LGALS1, LGALS9, LIN28A, LOXL2, LPAR3, LRP2, LSM1, LSM14A, LTBP4, LTF, MALRD1, MAOB, MAP2K3, MAP3K15, MAPK14, MARK2, MBD3, MCM3AP, MCTS1, MDM2, MEDAG, MEF2C, MEI1, METTL25B, MGAT4D, MIEF1, MITF, MMP14, MMP3, MMUT, MOS, MOV10, MPDU1, MRPS35, MSMO1, MTG2, MTMR1, MTMR6, MTOR, MUC2, MYCBP2, MYEF2, MYH10, NALF2, NANOS2, NAPEPLD, NAPRT, NBEAL2, NCKAP1L, NCOA3, NCOA6, NEB, NECTIN3, NEDD4L, NEUROG1, NFIA, NGEF, NHLRC1, NIBAN2, NINJ1, NKD1, NKX2-5, NKX3-1, NLRP2B, NLRP7, NME1, NODAL, NOG, NPHP3, NPRL3, NPY2R, NR0B2, NR1H4, NR2C1, NR4A2, NRP1, NUAK1, NUCKS1, NUDCD3, NUDT16, NUMB, NUP62, OASL, OBP2B, OBSL1, ODAM, OGDH, OR51E1, OR51V1, OR52B4, OR5J2, OR8G5, OXTR, P2RX7, P2RY11, PAF1, PAFAH1B1, PAGR1, PAM, PAX8, PBLD, PCID2, PCM1, PCNA, PCSK9, PDCL3, PDE4D, PDGFC, PDGFD, PDGFRA, PDPK1, PDPR, PEBP1, PFN2, PFN3, PHB1, PHLDB1, PHOX2B, PID1, PIEZO1, PIGZ, PIK3R6, PITX2, PKN1, PLA2G2A, PLAGL1, PLAUR, PLEKHF1, PLG, PLK1, PLXNA4, PLXNB3, PMEL, PMPCB, POGLUT1, POR, PP2D1, PPP1R13B, PRDX2, PRDX6, PRELID1, PRKAA1, PRKAG1, PRKAR1A, PRKCE, PRKCZ, PRKD1, PSMB1, PSMB6, PSMB8, PSMC5, PSMD10, PSMD6, PSMD8, PTAFR, PTEN, PTGIS, PTGS1, PTH, PTHLH, PTK2, PTN, PTPN3, PTPN6, RAB11A, RAB1A, RAB21, RAB29, RAB3B, RAB9A, RABL3, RACGAP1, RAD18, RALGAPA1, RALGAPA2, RAN, RASGEF1B, RBM8A, RBP4, REEP3, REM1, REM2, RENBP, REST, RFC4, RGPD1, RHOBTB2, RHOH, RIC8A, RIMS1, RIPK1, RMI1, RNF14, RPL10L, RPL39, RPS19, RPS3, RPS7, RPSA, RYR3, S100A9, S1PR3, SAA2, SALL4, SAR1A, SARM1, SCARB1, SCN4B, SCRIB, SDK1, SEMA4G, SEMA5B, SERPINB5, SESN2, SETMAR, SFPQ, SFRP2, SH3BP4, SHFL, SHH, SIAH1, SIGLEC16, SIPA1L1, SIRPA, SIRT1, SLAMF1, SLC12A1, SLC18A2, SLC25A20, SLC31A2, SLC35B2, SLC35B4, SLC4A4, SLC6A5, SLC8B1, SLC9B1, SLITRK6, SLX4, SMC3, SMCHD1, SMURF1, SNCA, SNX9, SOX17, SPI1, SPIDR, SPINK6, SPINT1, SPOCK3, SPTBN5, SRC, SRF, SRSF1, SSTR4, ST6GALNAC1, STAT3, STAT5B, STC2, STEAP1, STK24, STK4, SULF1, SVIP, SYAP1, SYCP1, SYF2, SYNGAP1, SYT10, SYT8, SYT9, TAF1, TAF12, TAOK1, TBX2, TBX21, TERT, TESC, TEX14, TFR2, TGFB1, TGFB2, TGFBR1, THBS1, TIAM1, TICAM1, TICAM2, TINAG, TMEM219, TMEM258, TMOD1, TNF, TNFSF10, TNFSF9, TNKS2, TNNC1, TRAK2, TRAPPC4, TRH, TRIM21, TRIM24, TRIM27, TRIM33, TRIP11, TRMT61B, TRPM7, TSC1, TSC2, TSLIG3A, TSPAN12, TSPY1, TUT4, TXNL4A, UBE2N, UBE2S, UNC5B, UPF3B, URI1, USP50, UTP14C, VANGL2, VEPH1, VILL, VTCN1, WASHC2C, WDR55, WIPF3, WNT1, WNT10B, WNT3, XBP1, XPC, ZBTB16, ZBTB7A, ZFHX3, ZFP36L1, ZFP90, ZFX, ZNF175, ZNF609
Column: bt-30-1-98-supple2.xlsx-GO_BP-Unnamed_207

Genes (632): ABCE1, ABL1, ACP6, ACSL1, ACTN3, ACVR1, ACVR2A, ADAM17, ADGRB1, ADIPOR1, ADORA2B, ADRA1A, ADTRP, AEN, AFDN, AGO1, AGO4, AHRR, ALAD, ALDH1A2, AMIGO3, AMPH, ANKFY1, ANXA1, ANXA3, APBA2, APBB1, APC, APOA1, APOA4, APOC1, APOH, ARC, ARFGEF3, ARHGAP17, ARHGAP18, ARHGDIA, ARHGEF16, ARHGEF2, ARID1A, ARNT, ARRB2, ASIC1, ASPH, ATOH8, ATP11A, ATP5F1A, ATP6V1G1, ATP7A, ATP9B, AURKA, AVPR1A, B4GALT1, BABAM2, BCAS3, BCL11B, BLOC1S3, BLOC1S5, BMAL1, BMP2, BMP4, BMP7, BORA, BPIFA2, BRINP3, C1GALT1, C5AR1, C5AR2, CABP4, CADM1, CALM1, CAMK2A, CASC3, CASP14, CASP8AP2, CCDC22, CCL15, CCL25, CCL5, CCL8, CCT6A, CD1D, CD27, CD28, CD44, CDC27, CDK1, CDK5R1, CDON, CEACAM1, CEP131, CEP76, CER1, CFAP157, CHMP2B, CHMP6, CHORDC1, CLASP1, CLTC, CLU, CNOT1, CNTROB, COQ8B, COX11, COX4I1, COX7B2, CRYBA1, CSF1R, CSH2, CTBP1, CTDSP1, CTF1, CTNND2, CTSL, CUL5, CUX1, CXCL10, CYB5R1, CYLD, DAB2IP, DBN1, DCX, DDAH1, DDX3X, DDX41, DEFB104B, DEFB106B, DEFB114, DET1, DGAT1, DIAPH1, DLG4, DLX6, DNAH1, DNAH2, DNAJC3, DNASE2, DNMT3L, DPY19L2, DRAXIN, DSG2, DST, DTX1, DUSP22, DUSP4, DUSP8, DVL1, DVL3, DYRK1A, ECT2, EDN1, EDNRB, EFNB1, EGR1, EHD2, EIF2B2, EIF4A3, EIF4G1, EIF5AL1, ELP6, EPHB1, EPHB3, EPO, ERCC3, ESRRG, ETV4, EXPH5, EYA1, FAAH, FAAH2, FAS, FASN, FBXO15, FBXO33, FBXW7, FCER2, FCGR2B, FDX1, FFAR4, FGD1, FGF10, FGFR3, FHIT, FKBP4, FKBP6, FLCN, FLNA, FLOT2, FLT3LG, FLVCR1, FMN1, FMR1, FN1, FOSL1, FOXA2, FOXP1, FOXQ1, FPR1, FRK, FZD7, GABRA5, GABRP, GAL, GALR2, GATA6, GCDH, GCG, GDI1, GFAP, GFI1, GHRL, GIPR, GK, GLUD1, GML, GMNC, GNG4, GOLGA4, GOT1, GPC3, GPER1, GPR33, GPR35, GPRC5B, GPS1, GPX1, GRB2, GRIA4, GRIN1, GRIN2A, GRN, GTF2H5, GTPBP4, H3C11, H4C14, H4C8, HAND2, HAP1, HEXB, HHEX, HIGD2A, HIKESHI, HLA-DRB1, HMGB1, HMOX1, HMX3, HNRNPC, HOXB2, HOXC10, HSD17B6, HSPA1A, HSPA8, HYAL2, IFIT1, IFNA5, IFNG, IGF1R, IGFBP4, IL17A, IL27RA, IL2RB, IL38, IL4R, IL6R, ILK, INPP4B, INPP5J, INPPL1, INS, IPO4, IQGAP1, IRF1, ITGB1BP1, ITPKA, JAK2, JPH1, KANK2, KCNA5, KCNAB1, KCNC2, KCNH1, KCNJ3, KCNMB1, KCTD11, KCTD13, KDM3A, KDR, KEL, KIDINS220, KIF4B, KIR2DL4, KLF10, KRT1, KRTAP10-2, KRTAP5-4, KRTAP5-6, LAMA4, LDB2, LEF1, LEP, LGALS12, LGALS3, LHX1, LLGL2, LMF1, LMOD2, LPIN2, LPL, LRFN5, LRP3, LRP6, LRRC7, LSM3, LTF, LTV1, LYN, MAGEL2, MAP2K1, MAP2K5, MAP3K21, MAPK1, MARK2, MAT1A, MAU2, MBD5, MCOLN2, MECP2, MEIS1, MESP1, MFF, MID1IP1, MIS12, MMD2, MMP16, MMS19, MOGS, MOV10, MPL, MRE11, MRPL13, MRRF, MSTN, MTCL2, MTMR7, MUC3A, MUS81, MYH3, MYL2, MYO1C, NAA10, NCAPD2, NCBP3, NCOR1, NDNF, NDUFV2, NEDD1, NFAM1, NFATC4, NHERF1, NKX2-5, NKX3-1, NKX6-1, NME9, NODAL, NR1D1, NR4A3, NRG1, NRK, NTMT1, NTNG2, NTSR1, NUDT19, NUP62, OAZ1, OBP2A, OGG1, OMD, ONECUT2, OR10A3, OR10A5, OR10G8, OR4C13, OR52I2, OR8D1, P2RX1, P2RY1, PAK3, PALS1, PAM, PAPOLA, PAPSS2, PAQR8, PARP1, PBX1, PDCD4, PDCL3, PDE6B, PDGFB, PDGFRB, PDK4, PDPK1, PDX1, PECR, PELI1, PHAF1, PHC1, PHC2, PHF19, PHF8, PIH1D1, PIK3CA, PIK3R1, PIK3R3, PINK1, PITX3, PKP4, PLA2G4A, PLA2G6, PLEK, PLRG1, PMAIP1, PML, PNP, PNPLA3, PPARA, PPP1R3D, PPP4R1, PPT2, PRF1, PRIMPOL, PRKAA2, PRKAR1B, PRKCZ, PRKD2, PRKDC, PRKN, PRMT1, PRPH2, PRRC1, PSMB2, PSMB7, PSMB9, PSMC6, PSMD9, PTGER2, PTGS2, PTH1R, PTK2B, PTK7, PTPN11, PTPN22, PTPN4, PTPRC, PTPRD, PTPRZ1, PYCARD, PYDC2, PYGB, QRFP, RAB11A, RAB21, RAB6A, RAET1L, RAF1, RAPGEF1, RB1, RBBP6, RBX1, REEP6, RFC5, RFX4, RHOBTB1, RIF1, RIMBP3C, RIOK3, RIPK1, RIPK2, RNASEL, RNF26, ROBO1, RPL41, RPS23, RPS8, RSRC1, RYBP, S100A1, S100A12, SAA4, SBNO2, SCP2, SEC16A, SEC24C, SEMG1, SERPINB6, SERPINE2, SERPINI1, SETX, SFI1, SFN, SFRP1, SH2D1A, SH3D19, SH3RF1, SHANK1, SHC1, SHH, SIAH2, SKA3, SLC11A1, SLC12A2, SLC17A5, SLC24A2, SLC25A23, SLC26A5, SLC39A12, SLC5A6, SLC8B1, SLCO1A2, SLFN14, SLIT2, SLITRK5, SMAD3, SMARCD3, SMCR8, SMG5, SMO, SMOC2, SNAP25, SNX3, SOCS5, SORD, SOX17, SPATA6, SPEN, SPP2, SPRED1, SPSB4, SRC, SRGAP2, SRI, SS18L1, STAC, STAT1, STK39, STOX1, SWAP70, SYNE1, SYNGAP1, SYNJ1, SYT12, SYT7, SYT9, SYTL4, TAB2, TAF10, TAF13, TBC1D10C, TBC1D28, TBX1, TBX6, TCF3, TEX11, TFE3, TFIP11, TGFB2, TGFBR1, TGFBR2, THADA, THBS4, THOC2, THRAP3, TIAM1, TIPE1, TLR7, TMEM165, TMEM38B, TMEM59, TMEM79, TMOD2, TMPRSS11B, TMSB4X, TMT1A, TNF, TNFRSF10C, TNFRSF14, TNNI1, TOLLIP, TOMM5, TOMM7, TOP6BL, TRAF6, TRAPPC2, TRIM72, TRNT1, TRPC4, TSG101, TSLIG3A, TSPYL1, TTL, TUFM, UBA5, UBA52, UBAP2L, UBE2S, UBE2V1, UBR5, UCHL5, UCN2, UCP2, UGT1A1, USP28, USP9X, VEGFD, VPS35, WAPL, WASF1, WFDC13, WIPF3, WNT3A, WNT5A, WNT7A, XKR9, XPA, ZBTB16, ZC3H12A, ZFP36, ZFP36L2, ZFYVE9, ZMIZ1, ZNF597, ZNF703, ZPR1
Column: bt-30-1-98-supple2.xlsx-GO_BP-Unnamed_208

Genes (635): ABCA13, ABCC11, ABL2, ACOT1, ACSL3, ACSM4, ACSS2, ADGRB1, ADGRE2, ADGRG1, ADIPOQ, ADNP, ADORA1, ADORA2A, ADRA2B, AGO3, AGO4, AGT, AKR1C3, ALDH1A2, ALG1, ANAPC5, ANGPT4, ANK2, ANKRD2, ANKRD28, ANKRD9, ANXA13, AP2B1, APCDD1, APOA1, APOB, APOBEC3G, APOE, APP, APRT, ARAP1, ARF1, ARF6, ARHGDIB, ARHGEF10L, ARHGEF5, ARHGEF7, ARID4A, ARL6IP1, ARMC8, ARRB1, ARRB2, ASIC1, AURKA, AUTS2, AVP, AXL, BAG2, BAG6, BAK1, BARHL2, BATF3, BAX, BBS4, BCAR1, BCHE, BCL2, BEST4, BIRC2, BMP5, BMPR2, BMS1, BOLA2B, C21orf91, C2CD3, CADM4, CALM2, CAPN2, CAPZA3, CCBE1, CCDC80, CCK, CCL1, CCL16, CCL19, CCL2, CCN2, CCNB1, CCNK, CD1E, CD200, CD28, CD34, CD36, CD3E, CD40, CD44, CD59, CD80, CDH1, CDK1, CENPM, CFAP206, CHD7, CHD8, CHID1, CHMP4C, CHMP5, CITED1, CLDN1, CLDN14, CLN3, CLPB, CNFN, CNTN4, CNTN6, CNTNAP1, CNTNAP2, COX15, COX5B, CPA4, CPEB3, CPEB4, CPLANE1, CSF1R, CSF2, CSF3, CSHL1, CTBP2, CTNNBIP1, CTSV, CWC15, CX3CR1, CXCL14, CXCL8, CYBA, CYP17A1, CYP27C1, CYP4F2, DAB2IP, DACT3, DBH, DDX3X, DDX5, DDX6, DEFA1B, DEFB105B, DEFB114, DENND3, DGKZ, DHX58, DKKL1, DLG1, DMD, DMRT1, DNAAF11, DNAJC13, DNAJC19, DNAJC2, DNM3, DOCK10, DPM2, DPP10, DUSP19, DUSP5, DUSP9, DVL1, DVL2, DXO, DYRK1A, E2F1, EDEM1, EDNRA, EFNA1, EFNA5, EFNB2, EGF, EID2, EIF2AK4, EIF2B5, EIF2D, EMP2, ENDOG, EP300, EPGN, EPHA1, EPHB2, EPHB4, ERAL1, ERCC4, EREG, ERLEC1, ESR2, ETS1, ETV5, EXOC1, EYA2, F11R, FABP1, FADD, FBN1, FBP1, FBXL18, FCGR1A, FCN2, FECH, FER, FGF1, FGF13, FGFR2, FHOD1, FKBP8, FOXF1, FOXJ1, FOXO3, FPR2, FREM2, FZD7, FZD8, GAB1, GABPA, GABRA6, GABRR1, GALNT16, GALNT3, GAP43, GCK, GCLC, GCNT1, GDF2, GDF3, GDF5, GDF9, GFAP, GGT1, GHRL, GHSR, GINS3, GLUL, GNA12, GNG3, GNL3L, GNRH1, GOLGA4, GOLPH3, GORASP2, GPD1, GPD2, GPR4, GPR68, GPS2, GPX4, GRAMD4, GRB2, GRB7, GRID2, GRIN1, GRIN2A, GRIN2B, GRN, H3C8, H4C16, H4C2, HAS2, HAVCR2, HDAC3, HDAC8, HECW1, HGF, HHIP, HJV, HLA-DRB3, HMGA2, HMGB2, HMGCR, HNRNPA1, HNRNPD, HORMAD2, HOXB1, HOXB4, HOXC11, HRAS, HS2ST1, HSPA1B, HTR2A, HYAL3, ID2, IFNA6, IFNB1, IFNLR1, IFT57, IFT81, IL17RC, IL18, IL1A, IL27, IL2RG, IL34, IL36B, IL5, IL6, INS, INSIG1, INSR, IQGAP1, IQSEC2, IRF3, IRX2, ITGA6, KCNA1, KCNB1, KCNC2, KCNC3, KCNG3, KCNH2, KCNIP4, KCNJ4, KCNN2, KDM6B, KIF13A, KIF25, KIF5A, KIR3DL1, KPNA7, KRT16, KRTAP10-5, KRTAP5-10, KRTAP5-7, KYNU, LACRT, LAMA5, LAMP1, LAT, LBP, LCMT1, LEMD3, LEP, LGALS9, LGR5, LHCGR, LIF, LIG4, LLGL1, LRP5, LRP6, LRRC8A, LRRK1, LRRTM1, LTA, LYN, LYZ, MACROD2, MAD2L1BP, MAIP1, MAOB, MAP1A, MAP2K2, MAP2K6, MAP3K7, MAP9, MAPK3, MAPT, MAT2A, MCCC2, MEIOC, MEIS2, MICU2, MINK1, MLXIPL, MRPL23, MSN, MSX1, MTMR4, MUC4, MYH4, MYL3, MYLK2, MZT1, NAA50, NF1, NIN, NKX2-1, NKX6-1, NLK, NME1, NMNAT3, NMRK2, NOC2L, NODAL, NOG, NOTCH1, NPAS4, NR0B2, NR4A3, NRCAM, NRP2, NSMCE2, NTN1, NUCKS1, NUDCD3, NUP153, NUP188, NUP85, OAZ2, OLFM2, ONECUT1, OPA1, OPRK1, OR10D3, OR10G9, OR2AG1, OR4C12, OR51E1, OR8D2, OR8D4, OXT, P2RX3, P2RX4, P4HB, PARP1, PARP9, PCSK9, PDCD1LG2, PDE2A, PDE8A, PDGFRB, PDK1, PDP2, PDPK1, PHLDB2, PIAS1, PICK1, PIK3R1, PIK3R4, PIN1, PIP5KL1, PIRT, PKD2L1, PKNOX1, PLA2G5, PLCB1, PLD6, PLEK, PLEKHG2, PLEKHO1, PLK3, PLPP3, PLXNA1, PML, PNP, POFUT3, POLB, POU4F2, PPARD, PPM1F, PPP1R13B, PPP3CA, PPP5C, PRKAR2A, PRKDC, PRKN, PROC, PSMA8, PSMB3, PSMB7, PSMB8, PSMD1, PSMD10, PSMD11, PSMG2, PTCH1, PTGS2, PTK2, PTPN1, PTPN6, PTPRO, PYGL, RAB11FIP2, RAB3A, RAB8B, RABGEF1, RAP1A, RBMXL2, RET, RGN, RHEX, RHOA, RHOJ, RHOU, RIPK2, RIT2, RMI1, RNF144B, RNF17, RNPS1, ROBO2, ROMO1, ROPN1, RPH3AL, RPL36A, RPS27, RPS27L, RPS3, RPS9, RPTOR, RRAS2, RSF1, RTEL1, RTN4, SAMD8, SCAI, SCD5, SCN1A, SDK1, SDR16C5, SELENOV, SEMA5A, SEMG2, SERPINE2, SERPINF2, SETD2, SFRP2, SGCE, SGPP1, SGTB, SH2B1, SHH, SHOX2, SIRPA, SIRT1, SIX3, SKP1, SLC12A3, SLC17A7, SLC22A1, SLC22A13, SLC26A5, SLC2A8, SLC38A5, SLC39A6, SLC4A10, SLITRK2, SMCHD1, SMPD3, SMPDL3B, SMUG1, SNCA, SOX15, SOX4, SPEN, SPOCK1, SRC, SSB, ST8SIA4, STAP1, STAT6, STC1, STX4, STXBP1, SUCLG2, SUN1, SUV39H2, SYNE2, SYNJ2, TAF3, TAL1, TBC1D14, TBC1D32, TBP, TBX1, TBX2, TBX3, TBX5, TCF7, TENT4B, TEX10, TGFB1, TGFB3, TGFBR2, TGFBR3, THBS3, TIGIT, TLN1, TMEM38A, TMF1, TMIGD3, TNFAIP3, TNFRSF10B, TNFSF10, TNFSF4, TNMD, TNNI2, TP53, TPM1, TRAF4, TRIP12, TRRAP, TSLIG1, TTN, TYRO3, TYW2, UBA52, UBB, UCHL1, UFL1, UNC5B, USF1, USP33, USP7, UTP18, VASH2, VEGFA, VPS33A, VPS4B, VPS54, WASHC3, WASL, WDR1, WDR35, WDR43, WNT10B, WNT5A, WNT7A, WNT8A, WWC3, WWOX, XCL1, XRCC1, YTHDC1, YTHDF3, ZBTB7A, ZCCHC4, ZDHHC8, ZFPM1, ZHX2, ZNF830, ZP3, ZP4, ZSWIM4
Column: bt-30-1-98-supple2.xlsx-GO_BP-Unnamed_209

Genes (626): ABL1, ACACB, ACD, ACE, ACE2, ACOT6, ACSL4, ADGRA2, ADGRB1, ADGRF5, ADIPOR1, ADM2, ADNP, ADORA2A, ADRA1D, ADRB2, AGA, AGO4, AGTR2, AHR, AIFM1, AK9, AKIRIN2, AKT1, AKTIP, ALG10B, ALG8, AMOT, ANAPC7, ANGPT2, ANK3, ANKLE2, ANKRD1, ANLN, AP1AR, AP1G1, APOA1, APPL2, APRT, AR, ARHGAP40, ARHGDIG, ARRB1, ARRDC3, ATAT1, ATG5, ATP11A, ATP5F1A, ATP5F1B, ATP5IF1, BAD, BAG4, BANF1, BCAT1, BCL6B, BIN1, BIRC6, BLM, BLMH, BMP7, BNIP3, BPI, BRAF, BRD7, BTLA, CACNA1B, CACNA2D4, CACNG8, CALM3, CALR, CAMK2B, CAMK2G, CAPRIN2, CASP3, CBFA2T2, CCAR2, CCL17, CCL2, CCL21, CCL3, CCL5, CCN2, CCNP, CCNT1, CCRL2, CD109, CD276, CD2AP, CD300LF, CD4, CD40LG, CD44, CD74, CD86, CD8A, CDHR1, CDHR2, CDK5R1, CEACAM1, CELSR1, CENPO, CFC1, CHD5, CHMP2B, CHST7, CLN5, CNOT12, COBL, CPEB4, CPNE3, CREBL2, CROT, CRYBA1, CSF1, CSK, CSN2, CTC1, CTDNEP1, CTF1, CTSH, CX3CL1, CXCL9, CXCR1, CYP19A1, CYP27C1, DBNL, DCC, DCLK2, DEFB103A, DEFB127, DGKE, DHX9, DIAPH1, DIPK2A, DKK3, DMPK, DNM2, DNM3, DRC1, DSPP, DUSP6, DVL1, DVL2, DVL3, ECE2, ECT2, EFNA3, EFNB2, EFNB3, EGFR, EIF2S2, EIF5AL1, ELMOD2, ELOVL7, ENG, EPAS1, EPHA4, EPHB3, EPM2AIP1, ERCC6, ESRRA, ETFBKMT, ETV6, EVL, EZH2, F3, FABP3, FADD, FAM161A, FASTK, FASTKD2, FBF1, FBH1, FBN2, FER, FES, FGF18, FGF2, FGF8, FGFR1, FGFR4, FIS1, FLNB, FLT3LG, FOXA2, FOXP1, FPR3, FRMD6, FSCN3, FXR1, FZD1, GABRB1, GABRR2, GALNS, GATA1, GATA2, GBA1, GCLC, GCLM, GCNT2, GCSAML, GDF10, GFI1, GGN, GGNBP2, GH1, GJA5, GJC2, GLS2, GOLGA2, GOSR1, GPAM, GPLD1, GPR21, GPRC6A, GPX1, GRAP2, GRB10, GREM1, GRIK2, GRIN1, GRIN2A, GRIN2B, GRIN2C, GRN, GZF1, H3C12, HERPUD1, HHEX, HK3, HLA-DRB4, HMGCS1, HNF1B, HNRNPU, HOXB2, HOXB7, HOXD3, HPCA, HRAS, HSF1, HSP90B1, HSPA8, HSPB6, HTR2B, HTR2C, HYDIN, ICE1, IDE, IDH1, IFIT5, IFNA7, IFNG, IFT172, IGFBP2, IGFBP5, IL1B, IL20RA, IL23A, IL23R, IL33, IL36RN, IL37, IL4, IL6, ILDR2, INHA, INPP5K, INSL3, INSR, IREB2, IRF4, ISL1, ITCH, ITGB8, ITLN1, JAGN1, KALRN, KANK3, KCNA5, KCNC2, KCNC4, KCNH2, KCNIP4, KCNJ11, KCNJ5, KCNQ1, KCTD21, KDR, KIF14, KIF5C, KIF9, KITLG, KLK3, KLRC2, KRT18, KRT24, KRTAP10-8, KRTAP4-4, KRTAP5-11, KRTCAP2, LAMB1, LDLR, LGALS9, LIG4, LILRA5, LIMA1, LIPE, LPIN2, LPIN3, LPL, LRP2, LRPAP1, LRRTM3, LTA, LTF, M6PR, MACF1, MAGOH, MAP2K3, MAP2K7, MAP3K4, MAP3K8, MAPK14, MAPK3, MAPK8, MAPT, MARK1, MAVS, MC1R, MC4R, MDC1, MDH1, MED12, MEI1, METTL3, MOSPD2, MRPL12, MRPL18, MSH3, MSX1, MSX2, MT1G, MTCL1, MTCL3, MTOR, MUC5AC, MUL1, MUS81, MYCBP2, MYH6, MYL6, MYO1C, NAF1, NALCN, NANP, NAV3, NCBP1, NCKAP1L, NCOA4, NHERF1, NKX2-5, NLGN1, NME2, NNAT, NOS3, NOTCH1, NOTCH4, NOX1, NPFF, NPM1, NPNT, NPY2R, NRDC, NRP1, NRP2, NSMF, NSUN2, NUCKS1, NUP107, OBP2B, OPA1, OPHN1, OPN1MW, OPRL1, OR10A5, OR10S1, OR5F1, OR8B4, OTOP1, P2RX4, P2RX6, P2RX7, P2RY12, P2RY8, PAEP, PAK1, PAQR3, PAQR7, PARP9, PAWR, PCF11, PCM1, PCNA, PCSK9, PDCD4, PDCL3, PDGFB, PDK3, PDLIM7, PECAM1, PEX14, PFKM, PHF20, PHLDA3, PHLDB2, PIAS1, PIGM, PIN1, PINK1, PIWIL2, PKD1, PLA2G12A, PLA2G6, PLCB2, PLEKHG5, PLIN5, PLSCR1, PLXNA2, PLXNB2, PM20D1, PNPLA2, POLG, POLR1B, PPARG, PPBP, PPM1F, PRDX2, PRF1, PRKAA1, PRKACA, PRKAR2B, PRKCB, PRKCD, PRKD1, PRKDC, PRMT2, PROX1, PROX2, PRXL2C, PSMA1, PSMB10, PSMB4, PSMB8, PSMB9, PSMD12, PSMD2, PSMD6, PTGS2, PTPN11, PTPN7, PTPRC, PTPRS, PUM2, PYCARD, PYGM, RAB14, RAG1, RANBP2, RANBP3L, RANGRF, RAPGEF1, RASSF2, RBBP5, RBMX, RBPMS2, RD3, RGPD1, RGS9, RHO, RHOA, RIC1, RIC8B, RIOK1, RNASE1, RNF128, RNF6, RPL23, RPLP0, RPS10, RPS27A, RPS28, RPTOR, RUNX1T1, SACK1D, SAMD4A, SARAF, SCN1B, SDK2, SEC24D, SELENOT, SEMA3E, SEMA5A, SERPINA6, SERPINB8, SERPINE1, SERPINF2, SETX, SFN, SFRP1, SGK1, SGO2, SH3RF2, SHANK3, SIGLEC10, SIPA1L3, SIRT1, SIRT2, SKIL, SLC12A4, SLC13A2, SLC22A13, SLC22A3, SLC24A2, SLC27A1, SLC6A3, SLC6A4, SLITRK5, SMAD2, SMAD3, SMYD3, SOCS2, SORBS2, SORL1, SOS1, SOX15, SPAG16, SPTBN4, SPTBN5, SQSTM1, SRC, SRF, SSX2IP, STIL, STIM1, STIMATE, STK39, STOX1, STX12, STX3, STXBP5L, SUCLG1, SUZ12, SVOPL, SYAP1, SYK, SYNJ1, TAF1, TAOK1, TBX2, TBX3, TDRD1, TEP1, TFAP4, TFB1M, TGFBR1, TGFBR2, TH, THOC1, THOC5, THRA, TLL2, TLR3, TLR9, TNF, TNFRSF10A, TNFRSF10B, TNFRSF18, TNFSF11, TNNI3, TP53, TRAPPC6B, TREML4, TRIM25, TRIM27, TRIM32, TRPV4, TSC1, TSPAN14, TSPY3, TWIST1, TYMS, TYROBP, UBB, UBC, UBR4, UBR5, UCHL5, UNC13A, UNC13D, UPP2, URB1, VASH1, VGF, VILL, VPS18, VPS4B, VRK3, VSTM5, VTA1, VWC2, WARS1, WDR5B, WNK4, WNT1, WNT4, WNT9A, XCL1, XRCC5, YWHAE, ZC3H12A, ZC3H3, ZEB1, ZFYVE26, ZNF365, ZNF425, ZNF784
Column: bt-30-1-98-supple2.xlsx-GO_BP-Unnamed_210

Paper: PMC8724844 (part 74 of 138)
